Paper: PMC11594919
Source: Rummagene, which extracts columns of genes from supplementary tables. Genes are given as human symbols even where the study used another organism, and not in the table's order.

Column: ijms-25-12226.nxml-Table_1-Gene_ID; ijms-25-12226.nxml-Table_1-Gene-Name
Genes (14): SPTBN1 MMRN1 CAV1 NXN MYOF CAV2 CD59 OTOF DYSF CNN3 MARCKSL1 SPTAN1 ANKRD37 KANK3
